Gene lists read by software from the paper's tables and supplementary files (Rummagene). Names were converted to human gene symbols, whatever the organism studied; row order is not kept.

Genes (6): ANGPT1, ANGPT2, FGF1, FGF2, TEK, VEGFA
Column: ijms-20-05204.nxml--Unnamed_0
Caption: <6 months and for comparison, with children ≥6 months. The results are presented in **Table 2**  Results of the correlation analyses of the angiogenic factors in the Ulm Childhood comparing three age groupsVEGFA<6 m≥6 mFGF1FGF2ANGPT1ANGPT2TEK

Paper: PMC6829445
